Gene lists read by software from the paper's tables and supplementary files (Rummagene). Names were converted to human gene symbols, whatever the organism studied; row order is not kept.

Genes (235): RNF166, CBX3, RNASEH2B, DDX6, HNRNPAB, NAP1L4, PARP1, UQCRH, MORC2, ALKBH1, NBN, KRI1, SRSF6, RAD54L, SLX9, SLC25A3, RALY, XRCC3, PCNA, SWI5, SRP72, NAP1L1, NUSAP1, BAZ1A, SMARCC1, SNRNP25, PRKDC, XRCC6, SSB, HNRNPH3, CCT4, KIF5B, ANP32A, ILF3, EIF4B, PGP, ERCC1, ERAL1, RCL1, PTBP1, YBX3, DHX9, PLA2G12A, SLX4, HMCES, SRSF7, MCM7, KPNA2, ILF2, TSLIG3A, IGF2BP1, DDX23, FANCD2, FAM120A, BRCA1, NAT10, IGF2BP2, TOMM40, MPHOSPH8, DKC1, HEXIM1, FANCA, AQR, PRPF4, TUBB4B, BLM, PCBP2, HSP90AB1, HNRNPK, SRSF1, MIF4GD, DARS1, ZFR, HNRNPU, SRP14, LUC7L3, BAZ1B, XRN1, DCLRE1C, USP15, SRSF11, FANCF, UPF1, SETDB1, STAU1, CDK12, YBX1, MEPCE, HNRNPC, WDR20, PURA, PDIA3, SUPT6H, CAT, DDX5, SRSF10, SLTM, HNRNPL, CMSS1, COPRS, SCAMP3, PPM1B, SF3B3, SNRNP70, TIMM13, TIPRL, IVNS1ABP, AK4, YARS2, POLR2L, RIOK1, FBL, FANCC, MECP2, ZC3HAV1, SERBP1, LIG4, MCM9, CDK10, HNRNPA2B1, DDRGK1, FANCE, HNRNPR, RNASEH2C, ELOC, FKBP4, RO60, RNMT, FAAP100, DHX15, SETX, PPHLN1, HSP90AA1, NPM1, PABPC4, SPIN1, HAX1, PCGF2, USP10, SMARCA5, NPRL2, DDX39A, PRPF31, PABPC1, TIMM8B, SAFB, U2SURP, NOP56, XRCC5, MOV10, ATP5MG, FANCL, STK17A, RBMX, DEPDC5, TRA2A, NUCLEOLIN, XPNPEP1, CCT8, MRPL28, SPTLC1, CDC5L, TREX1, ZBTB17, FANCB, CDK9, MATR3, COA7, STAU2, HSPA1A, HECTD1, NCBP2, TBC1D15, HROB, MCM8, DDX17, IGF2BP3, SART1, TOP1, PCGF1, ERCC4, HNRNPA1, LARP1, RAD51D, FANCG, RPS27A, CPSF7, SYNCRIP, INO80, EZH2, RTCB, ATXN2, DDX19B, LARP4B, LARP7, POLB, RPRD2, IPO7, RACK1, TASOR2, PTPN1, UTP15, TASOR, ACTG1, SNX8, CORO1B, TAB1, PURB, ELAVL1, PNKP, SRRM2, CHST14, RAD50, CCT2, FUBP3, GUF1, PRPF19, KHSRP, MCM10, CCNT1, DDX21, EHMT1, PPAN, FANCM, TRA2B, FANCI, TUBB, HSPA8, SF3B1, SNRPD3, H1-2, H1-10, UBE2T, NCBP1, NPRL3
Column: NIHMS1547649-supplement-Supplementary_Table_2.xlsx-Sheet1-Unnamed_0
Caption: physically interact with ORF1p or ORF2p39-42 were enriched for fitness interactions (Fig. 4d and **Supplementary Table 3**)

Genes (1373): CCDC93, TTLL3, RICTOR, SNW1, ZCCHC2, GINS1, NRG1, MIEN1, TSEN2, ARF6, DHX16, ECHDC2, UGT8, GOLPH3, AQR, MORF4L1, RNF4, PEMT, TNIP1, RPL26L1, PPT2, ZNF707, SLC17A5, B4GALNT4, GOLGA6L4, B4GALNT1, SULT1A4, EED, RNF130, SYNM, RANBP1, RBM33, MAP2K4, COQ10A, ITPR1, C1orf50, PTPRU, POGK, PDCD7, TTBK2, EPM2A, TCF4, USPL1, ALX1, UBE2E2, SLC3A2, DNAJC5, ZNF594, ZSWIM3, HDGFL3, ZNF519, SUN1, GABARAPL2, ZNF449, AAAS, RBMS3, SUPT6H, SPPL2A, RNF34, CCDC71L, RBBP6, NR4A1, PIGA, LRRC58, PRKRIP1, RAD21, WTIP, DBNL, MGA, PTPDC1, SYNGR2, MCCC2, PPM1F, OXA1L, FIBCD1, BACC1, DUSP12, MORN4, LIMA1, NCOA7, CSPG4, CAMTA2, CDK12, BIN3, THOC1, HASPIN, PPHLN1, RALGAPB, PTMS, DEPDC5, IGF2R, TUBGCP5, YWHAQ, SH3YL1, RIF1, TSR3, COPA, TSLIG3A, TRIM3, SPHK2, OTUD5, COP1, LRP3, TTK, PTGES3, HDDC2, CISD1, SMPD1, PTDSS2, EEF1B2, VPS36, ZNF675, WRN, MAEA, ZNF200, ZNF462, NOVA1, FIBP, TRIM26, PRDX3, MEDAG, ATP1A1, DVL3, CAMKK2, SUGP1, FOXP1, AOC1, TAF8, DCDC1, SP110, SLC38A7, HECTD1, ZBTB11, AIDA, RMND5B, OCIAD1, ATPSCKMT, UBE2F, SPATA33, IDNK, GAREM2, SERBP1, MSH2, DYNC1LI2, MGLL, ULK1, SYNC, CDC37, UBE2D3, USP53, PNISR, MAP3K7, SRR, DHX38, RNF5, TUT4, SLC9A6, PLD1, CCDC82, PSPC1, RBBP8, GCSH, TNFSF9, GALNT15, XRCC6, JUN, WNK1, LDLRAD4, BCR, COG5, GSTA4, TRIM39, AMOT, CHAF1A, KLF13, ADAR, SRSF10, PEBP1, UBL3, SIRT2, EXOC6, RGS12, RPS6KA6, ZNF622, PRKCSH, MAD2L1BP, LAT2, MLYCD, ARID5B, SAE1, PROSER2, FPGS, NOMO1, SYNPO, ATL3, ENDOG, SIN3B, L3MBTL2, TRIM28, PCDHA9, ZNF408, METTL18, EID2, APOLD1, SLC41A2, PLEKHA2, DPY19L1, PRKAA2, ATF7IP, RBMS1, TUBB2A, PTX3, ZMIZ2, SEC24B, KANSL3, PUM2, SDF4, AP3S1, HNRNPA2B1, TMCC1, DDX31, NAT1, HSPA4, EDF1, MYRF, PIP5K1A, PLEKHA7, STBD1, ADCK1, MCPH1, TAF1L, EIF4EBP3, CDC42BPB, RELL2, CHMP1B, ZBTB14, ZHX2, SNRPB, KIFBP, HCN3, MORC2, METTL13, AMER1, EMSY, FAH, HGS, ATF2, TUBB6, TVP23C, LAMTOR2, CEP89, CROT, RFWD3, YWHAB, SDE2, ASMTL, RUMY1, RRP15, UBE2S, THUMPD1, ZNF639, PLCXD2, CCDC97, WDR26, FASN, ATAD3C, LDHA, MCRS1, WWC2, FXR2, LIMD2, FKBP3, MORN2, RAB3GAP1, UNKL, KANSL1, SFRP1, MIX23, RALA, BORA, AGBL5, ZFYVE16, SCYL2, SACK1H, EPS15L1, FAM8A1, FOXC2, XPR1, PRCC, HRAS, DDA1, DNAJC16, TNIK, ZNF589, OAZ2, RFC1, TIGD2, GOLGA8K, AKAP8L, ZC2HC1A, ERLIN1, ACOT9, BAG3, HACD4, SBDS, TPX2, PDLIM4, DZIP1, LRPAP1, LRTOMT, ZMYND8, RGS20, BRK1, RSU1, NSMF, UPF2, CBX6, DYNLL1, TAF5L, ARHGEF12, FKRP, TMEM160, TBC1D3, ZNF841, WBP4, LARP7, TIMM22, TADA3, AASS, BMAL2, SIL1, CDCA7, KLF10, UBE2R2, MRPL28, ID1, GBA2, SLC50A1, ZNF451, PLSCR4, SNRPE, RPL36A, LNX2, RTN4IP1, ZNF354A, VPS13D, TMEM143, ATXN2L, SLC6A8, TAOK1, CCNL1, HTRA1, ATG5, EIF3J, UBR4, SMS, DGUOK, SOX4, SDHC, MPP2, PRKCE, RPL36A-HNRNPH2, ODR4, BCAM, SUB1, ESYT2, SLC25A4, MTMR4, TMEM94, NAALADL2, CYFIP1, WAC, PPP1R15B, BARD1, DNAJB1, BCAS2, RBM10, TTLL5, ZBTB20, SEC61B, FANCF, C8orf76, MADD, GPR68, VIRMA, KPNA2, CAPRIN1, CTAGE15, KHK, COL8A1, IRF2, PIP5K1C, SSPN, PHF23, PRMT7, ARMH2, UBE3B, MAN1A1, CDS2, GNB1, SNX17, CANT1, TRAPPC2L, SNRPC, LTBP1, ARHGAP19, MSL2, ZNF532, EIF3L, TRIM39-RPP21, MRPL19, GSS, NDUFS6, UBC, JAK1, ZNF223, COA3, ATP5MF, HCFC1R1, GLT8D2, RANBP2, TBPL1, RABGEF1, RHOB, B3GAT2, ZDHHC3, AGPAT2, ACTR3, HIRIP3, ARAP1, SLC30A9, ARL15, ARGLU1, QTMAN, GSTK1, RHOBTB2, SETD1A, NDUFA12, POLA1, PPIH, SLC25A16, SBSN, MRPL35, GDE1, RAPH1, SPIDR, DZANK1, CCDC102A, LEO1, ZNF638, CNP, C5orf46, PHF12, FNBP4, RCHY1, RAPGEFL1, SLC35B3, TRIM37, SLC35D1, TMEM138, QTRT1, REX1BD, STIL, MRNIP, CAMK1, MLX, UBFD1, ZNF407, SUMO2, DGKQ, SLC46A1, LAMA5, CCDC86, CD164, SRPK2, KRIT1, MFGE8, PAXBP1, SNAP23, NDUFAB1, TMX2, PABPN1, RNF2, PAFAH1B3, ZNF708, PDE4DIP, RNGTT, KIF13A, PON2, MBTPS1, MPV17L2, RNF181, DVL2, PDS5A, ARID3A, C6orf141, U2AF1L4, FAM76B, SEC23A, DRC11L, YEATS2, BNIP1, PAN2, COPS7A, EPC1, TSFM, FANCG, ZNF493, AGAP4, KLHL28, ARL5B, KCMF1, PGM1, FGF2, PDCD10, XRN1, FAXC, PPFIA3, CIT, FAM76A, PARD6A, KBTBD2, ACOT13, PRIMPOL, CCDC51, EDC4, TAF13, MPHOSPH8, AAK1, SMG9, PGLS, KLHL13, RIOK3, GABARAP, HADHB, IRX3, NUTM2A, ZNF566, SCD, YWHAE, AMBRA1, SLX1B, NLGN2, WRNIP1, SEC62, TRIM59, CNEP1R1, CIAPIN1, ABCB9, IBA57, AVEN, CSTB, SMAD7, SNRNP25, SLFN5, HUS1, OSBPL8, SIGMAR1, VPS4A, SETD6, RECK, BABAM1, PLK2, CSNK1E, BRI3BP, MROH6, PRDM5, GGCT, MISP, GNAI1, VAMP4, ADSS2, CNOT12, KDM1A, C2orf69, TTC3, BAP1, TATDN2, BAZ1B, PHF1, ZMYM2, MYO19, THAP3, TRIM52, RADX, PLEC, IK, RNF149, TRMT61B, ASAP2, ARID2, USP17L21, CARNMT1, FN1, GPSM2, CCNG1, PPIB, NUCKS1, TXNDC17, MPC1, GOSR2, STXBP3, TRAFD1, ZNF512B, OAZ1, SH3BP1, STK10, COPRS, USP22, SMCHD1, CACNB3, PIAS2, ATOSB, ABCD4, SIGIRR, LRRC41, ZFYVE27, USP17L28, DHX29, CUEDC2, AAMDC, ATP13A1, HTATSF1, TRIP6, COG7, FANCD2, CEP192, SAP130, CRNKL1, STX8, SIX5, HNRNPA1, ERCC6L, MED17, FBXO22, BBOF1, AFG2B, COL26A1, SEMA6B, NRDE2, SNAP29, RASGRF2, DGCR8, STAG2, FANCA, WDR53, TMCC3, ST6GALNAC4, GPI, NDUFAF3, MICU3, CHD8, NACA2, UBA6, ETS1, CCDC9, F2R, AATF, MRPS15, FRS2, FARP1, CAB39, AK5, IL18BP, TEPSIN, ATP1A3, TMCO6, SUMF2, COMMD5, SELENOW, SLC35D2, PLEKHM2, TLCD5, STK25, TASOR, COL4A4, ABLIM1, KANK1, IL17RB, PRPF31, SLC39A1, LOC728392, CCDC12, FAM174C, YTHDF3, HYPK, HSD11B1L, CHKA, ADH5, TTI2, RPUSD1, TPR, SMTN, FLVCR1, YWHAZ, LYSMD4, MFAP3L, PPP4R3B, SLC11A2, HYAL3, G6PD, ASNS, EXOSC8, BLVRB, MAP9, TSC22D2, DDX27, ZNF148, ATL2, RAD54L, AUNIP, DHRS4L2, AP2M1, ZBTB38, MYL12B, CNOT4, ZC3HAV1, CIRBP, TEX46, CDC40, PRDM16, ARL6IP6, DCUN1D4, DSTYK, ZRANB2, USP38, ITGA6, MBLAC2, DIP2B, EIF3H, METTL6, ARID4A, NBPF11, GFUS, PNN, GGA2, MAPK1IP1L, RAB33B, PCIF1, DGCR6L, PXYLP1, SLC35G4, DMXL2, RGPD6, SPPL2B, NUTM2F, ZBED11, SPATA20, ABCD3, VCPIP1, CYREN, SIN3A, TPGS2, RILPL1, ATP6V1C1, PTGR2, ZNF671, MED19, PIGF, RCN2, GIMAP1-GIMAP5, GLS, FIGN, IFT52, CHMP4A, VASP, GULP1, NABP2, FANCI, ESCO2, ASCC2, COASY, IFT172, ANKRD34A, USP3, DCUN1D1, SLBP, TMEM164, P2RY11, DDRGK1, LRRC37A, CCDC127, PPM1A, EIF4EBP1, BRMS1L, ZFHX3, FAM156B, SDCCAG8, CENPC, ATRAID, AHCYL1, NOC3L, L2HGDH, CGREF1, UFL1, SMARCA5, ZNF417, CLCN5, DDHD1, SEZ6L2, ING3, MAD1L1, B3GNT5, TMEM203, PKDCC, AP3S2, ADNP2, PTGFRN, ZNRD2, ZNF426, PAIP1, IL11, TBC1D20, PIK3R2, CD82, ARL6IP1, DDX46, ZC3H6, EXOSC6, SDHB, DHDDS, MAT2A, TMEM106A, SUGCT, CALHM2, TDRD3, POFUT4, KDM5C, RBM14, KLHL41, KGD4, DGKD, SNCA, RPEL1, SPTY2D1, OLFML2A, NBPF3, CENPO, JKAMP, CWC15, BECN1, B4GALT7, MTF2, CITED2, RAB5A, KRI1, UBIAD1, SETDB1, CPEB2, CEP57L1, TRAK1, ADGRE3, CAND1, FEM1B, UGT2A2, CTBP1, ARPC5, PNKP, DNAJB2, TEDC2, RELA, ATXN7L3, PPM1G, RBM15, MORN1, PFKFB3, TTF1, SMIM22, OS9, MVP, TRAF2, C1orf56, FH, TUBB4B, ATP5PD, SMARCE1, MSL3, TPM1, FSD1L, LARP1, KANSL2, COPS7B, C16orf82, APLF, SRBD1, RIOX2, CLTC, CPT1B, CCND3, AHCY, UBA5, AP4S1, RPLP1, USP17L11, SLC6A9, HTR1D, TM2D1, PPP1R10, TMTC4, MBD6, APBA3, KLHDC3, ANAPC13, ERICH2, PNPLA6, NUDT6, ARL4A, SLC25A14, NPIPA5, MEMO1, LCAT, KCNS3, RNF217, DUT, CERS5, DSN1, ASB7, UNG, ABR, ESF1, POTEB2, MARF1, SNF8, TNPO3, ATP8B3, RBBP4, CDC5L, CDK18, ELP4, CXorf49B, KIAA1586, TMCC2, IFT56, ACAD11, MATR3, ATAD3B, LIG1, ANKRD11, CASP7, NIPSNAP2, PRKRA, MYADM, CAD, ZNF385D, SLFN12, CCDC91, TLN1, PGBD4, TMEM254, TRNP1, ZNF764, ZMYM4, ATP2B1, PRRC1, USP25, GPBP1L1, PAK1, STAMBPL1, BRD9, USP17L15, COQ9, ZNF654, FBXL15, ITPR3, EPOR, CHST15, SIGLEC15, FRMD8, CSNK2B, BLM, ABCA2, MARCKSL1, PELI1, PDCD2L, NIM1K, KIAA1549L, FBXL17, RNF157, TCERG1, C2CD2L, UPF1, NME2, TPST1, JADE2, GTF2H1, FUS, SRSF6, NFAT5, CCDC85B, CAMSAP2, NISCH, SLC35A5, PARP12, SF3B3, ZSWIM8, DTYMK, ARHGEF39, TOR1AIP1, FZD7, AKIP1, YPEL5, YIPF1, PIK3CA, FRS3, NDFIP2, TGS1, PHIP, ACAD10, MED24, GALNT2, RBBP8NL, KIFC2, PSMD5, BTN3A3, SKIL, ERVV-1, ISY1-RAB43, MANF, CCDC59, MAPKBP1, ARL8A, STK3, EPHX1, BCLAF1, DNAAF2, ZNF236, SUCLA2, CMSS1, DDAH1, LSMEM1, PTBP1, SPATA24, MAGED4, LRP1, PPP2R3A, IQCC, RPS6KA4, AP2S1, COL6A1, POMZP3, ULK4, FBXO21, CHADL, ARHGAP33, BLOC1S1, NMNAT1, CCDC47, ENOSF1, UNC119B, VPS35, PTMA, LCTL, TMEM185B, HDAC6, ZNHIT1, IPO7, ADO, ETNPPL, DNAJC21, AFDN, GATAD1, WDR83, GTSE1, ZNF777, ZCCHC8, RAB6D, ZNF517, OSGIN1, CEP104, BRAF, MAP4, CABIN1, PTDSS1, PDLIM7, BSCL2, DNAJC19, LGALS3BP, HINT1, ANXA1, ATP6V1E1, GMNN, MLXIP, CASP9, FAAP100, SOX15, SIRT5, BORCS6, ARL17A, FANCB, UFSP2, GATAD2A, IFITM1, ZNF2, SGPP1, DCP1A, AP4E1, KHDRBS1, ACVR2A, PANX2, CRYAB, ZSCAN22, TNIP2, UBLCP1, P2RX5, DHX40, COPB1, PABPC1L, TMEM255B, GNL3L, RHOC, ATRIP, CBX2, FBXO45, FSTL3, KHSRP, PHRF1, TTC32, PCNP, PNRC1, HROB, RNF111, MAP3K6, DHRS13, TFIP11, FARS2, CEP170, SOX12, WDFY1, PABPC1, BBS4, SRPRA, F8A3, SETD1B, GOLGA4, DLD, GPR137, SMCO4, SF3A2, LZTS2, MTA1, RBM22, UBAP2L, RBM8A, SLC10A3, TRA2B, ATF5, CAMK1D, LMF2, PPIC, SCAF1, FANCL, CRCP, DPYD, ALDH4A1, PMS1, PMAIP1, TOR1A, PTPN21, PPP1R9B, METTL14, ISG15, ATOX1, DTWD2, TGFBRAP1, RBM7, VMA12, NIN, MTCP1, ST3GAL5, ARAF, EFNA5, DUSP14, RHOT2, P4HTM, MREG, RIMOC1, MCM9, CCDC6, KNSTRN, MIS18BP1, PMM2, CILK1, ADISSP, CADPS2, KPTN, CCDC24, ATP10A, NKX2-5, ENSA, FANCE, PLCD4, PSG1, LYRM7, ZFX, ZDHHC1, CISD3, GTPBP2, THOP1, BLTP2, ACYP2, EIF3K, BBX, SLC25A15, KLHL15, MECP2, TRIR, BAG2, ARID5A, PGGHG, MAPK7, ZNF251, KLF16, ZNF92, SP1, INTS3, MAPKAP1, IQGAP1, FBXO42, PIAS4, ALDH18A1, HNRNPUL2, GLI2, USP17L30, PROCR, ZFC3H1, FTO, EOLA1, MTA3, EFNB2, PPIP5K1, DPF1, MSMO1, B9D1, NR2F6, CD58, RANBP9, RBM12B, LAT, FAM81A, IMP3, PPP1R21, CEP44, WDR11, UGT1A10, TAF4, TMEM191C, NCR3LG1, HEBP2, GPX8, SLC66A3, UBXN7, TTC31, KDM3A, UFC1, FAM32A, YJU2B, ADAMTS3, DCPS, ZC3H12C, CPD, TTLL12, RLIG1, SMDT1, FAM111A, RILP, REC8, OPHN1, SLC27A1, ALG8, PAPOLA, RBM28, BAD, ZCCHC17, ARHGAP29, YTHDC1, SRSF9, ZNF592, INS-IGF2, FAM13B, PTPN11, NF2, SENP1, TMEM265, TMEM14A, ZNF404, PAXX, PLRG1, SPCS2, AXL, NPRL2, ORC1, C5orf34, TTC14, ZNF471, PEX1, NPEPPS, OTUB1, UFM1, METTL26, NUP153, FAM20B, EHD1, PTPA, UBXN4, P3H4, MAP3K11, HDGF, MT1E, ZNF830, ACSL1, MIB1, WTAP, PLCB4, C21orf58, CCDC138, MPLKIP, TM2D2, MAP2K5, TMED10, TSPAN31, SMARCD1, RFXANK, HPSE, PPP1R15A, PPIL2, NDUFA11, RCC2, PLD2, SPRY2, CENPQ, GPKOW, ATP6V0D1, LARP4B, MACROH2A1, NMB, FAM111B, FGD4, PDLIM3, APCDD1L, LRRC8C, COMMD2, DIPK2A, MAPKAPK2, SLC25A1, PLAAT3, NUTM2B, PHF21A, CBL, NTAN1, NSD1, MND1, VPS8, EFCC1, SLTM, EIF4G2, NEU3, PPP1R12A, TMPO, LTA4H, TENT4B, MFSD11, TRIM24, NME1-NME2, LGMN, GATAD2B, MYCBP2, CCAR1, EVI2B, VCF1, HMGA1, TCAF1, TLK2, APC
Column: NIHMS1547649-supplement-Supplementary_Table_1.xlsx-Sheet1-Unnamed_0
Caption: We found 1,390 gene knockouts with significant fitness interactions (Fig. 4b and **Supplementary Table 2**)

Paper: PMC7080318
